Paper: PMC6467059
Source: Rummagene, which extracts columns of genes from supplementary tables. Genes are given as human symbols even where the study used another organism, and not in the table's order.

Column: nihms-1021906.nxml--Gene
Caption: threshold were observed for 12 variants in four loci: ABO, FGA–FGG, CYP4V2–KLKB1–F11, and F5 (**Table 2**)  Associations between common variants and first deep vein thrombosis (P < 1.38 × 10–5 )F5FGAKLKB1F11ABO
Genes (5): F5, FGA, ABO, F11, KLKB1
